Gene lists read by software from the paper's tables and supplementary files (Rummagene). Names were converted to human gene symbols, whatever the organism studied; row order is not kept.

Genes (6): DRD3 SLC6A3 MAOB DRD2 COMT DDC
Column: 12920_2017_291_MOESM3_ESM.docx-0-Genes
Caption: reviews, commentary, erratums, editorials, technical reports, news, evaluation studies were initially screened (n = 17**3**)  Characteristics of included studies for assessment of association between genetic variants and LR in PD (DOCX 52 kb)

Genes (37): KCNB2 DRD1 MAOB MAOA ADORA2A DPP6 DRD2 GRIN2B COMT PCDH7 GSTP1 SLC6A4 MTHFR RYR1 SLC6A3 CCKBR CCK GRIN2A GABRG3 ABCC8 UGT1A9 HTR2A HOMER1 CYP2D6 APOE CCKAR PCSK2 OPRM1 LARGE1 BDNF SMYD3 GLI2 LRRK2 DRD5 ACE DRD3 ANKK1
Column: 12920_2017_291_MOESM2_ESM.docx-0-Genes
Caption: two different authors (DG and MKM) from relevant articles published up to March 9, **2**  Characteristics of included studies for assessment of association between genetic variants and ADRs in PD (DOCX 123 kb)

Paper: PMC5606117
